Paper: PMC7990943
Source: Rummagene, which extracts columns of genes from supplementary tables. Genes are given as human symbols even where the study used another organism, and not in the table's order.

Column: 41368_2021_116_MOESM1_ESM.docx-2-IL-1β
Caption: Activation of p16/p**2**  Supplementary table
Genes (7): LEP, ICAM1, IL6, MMP8, MMP2, IL10, TNFRSF11B
